Paper: PMC11924803
Source: Rummagene, which extracts columns of genes from supplementary tables. Genes are given as human symbols even where the study used another organism, and not in the table's order.

Column: JCSM-16-e13697.nxml-TABLE_2-LT_TRT
Genes (28): ABCG1, ABO, ADAMTS12, ADCYAP1R1, AIF1, ALPL, ANGPTL2, ANKRD1, ARHGAP4, ARMH4, ATOH8, C1orf105, C6orf141, CERKL, CHGB, CHST3, CLIC1, CMIP, CMTM7, COL25A1, COL3A1, CPNE8, CSRP3, DCLK1, DEPP1, DSC2, EEF1A1, SPMIP1

Column: JCSM-16-e13697.nxml-TABLE_2-Overlapping
Genes (26): CHGB, CHST3, CLIC1, CMIP, CMTM7, COL25A1, COL3A1, CPNE8, CSRP3, DCLK1, DEPP1, DSC2, EEF1A1, ENPP2, EXOC3L1, F2R, FABP4, FADS3, FAM110D, FAM124B, FGFBP2, GGH, GIMAP5, GINS3, GIPC3, SACK1G

Column: JCSM-16-e13697.nxml-TABLE_2-LT_Pbo
Genes (33): GIMAP5, GINS3, GIPC3, GMFG, GPR176, HIP1R, ID3, IER3, IRF7, ISLR2, JAML, KCP, KRT31, LAMA3, LCP1, LCP2, LILRB2, LTB4R, LXN, LYN, MYBPH, MYCL, MYL12A, MYO5B, MYOD1, MYOF, NNMT, NR5A2, NRP2, OLFML2B, ORAI2, PAG1, PHLDA3

Column: JCSM-16-e13697.nxml-TABLE_2-Unnamed_3
Genes (34): PIM1, PKP1, PLPPR4, PLVAP, PNPLA3, POSTN, PPARG, PTPN6, PTPRN2, RASSF5, RASSF7, RBP1, RBP7, S100A8, SARDH, SCN3B, SH3TC1, SHD, SLC25A33, SNCAIP, ST8SIA2, THBS4, TIMP1, TM4SF18, TNFRSF12A, TNFRSF4, TRPV3, TSHZ2, TUBA1A, TUSC3, VDR, VIPR1, ZNF329, ZNF750

Column: JCSM-16-e13697.nxml-TABLE_2-Unnamed_4; JCSM-16-e13697-s002.docx-3-GENE_SYMBOL
Genes (20): AQP4, BMAL1, C4orf54, CHAF1B, CNTF, FAM110A, GSDMC, IRS1, KCNJ2, KIAA0408, LONRF1, NIPAL1, PDE4C, RGS9BP, SHISA2, SLC35F3, SLC45A3, TAL2, TENT5C, TET1

Column: JCSM-16-e13697.nxml-TABLE_2-Unnamed_5; JCSM-16-e13697-s002.docx-2-GENE_SYMBOL
Genes (19): AHR, ASPN, CD300LG, COL1A1, COL4A1, COL4A2, CTHRC1, FSCN1, HECW2, HEY1, IGFBP2, IGFN1, KCNB1, LURAP1L, MYO1B, PITPNM1, SMAD9, SOCS2, THY1

Column: JCSM-16-e13697.nxml-TABLE_2-Unnamed_6; JCSM-16-e13697-s002.docx-5-GENE_SYMBOL
Genes (18): ACTN3, ARID5B, CALML6, CFAP107, FAM184B, HCN1, LMOD1, MLF1, MS4A8, MSTN, MYLK2, PPDPFL, PRRG1, RGS9, RTN4RL1, SH3RF2, SLC29A4, TMT1A

Column: JCSM-16-e13697.nxml-TABLE_2-Unnamed_7
Genes (33): ACOT11, ADAMTSL3, BDH1, BGN, BTNL9, CDH11, CNKSR2, CNPY4, CNTNAP3B, COL14A1, CYS1, DKK3, EDNRB, EFNA1, EGFL7, EVA1B, FAP, FOXS1, GPR17, GPSM1, HERC5, HES4, HK2, ID2, IL16, KCNE4, LAMB1, MANSC1, MCF2L, MROH7, NOVA2, OGN, PCDH12

Column: JCSM-16-e13697.nxml-TABLE_2-Unnamed_8
Genes (23): MNMIP1, PCDH17, PCGF2, PLP1, PNCK, PODNL1, PPP1R16B, PTPRE, RASSF2, RNF152, RNF207, SCRN1, SH3TC2, SNAI2, SPSB2, THSD7A, TIE1, TMEM74B, TNFRSF25, TP53I3, TRAF5, VASH1, ZNF385D

Column: JCSM-16-e13697.nxml-TABLE_2-Unnamed_9
Genes (24): ADIPOQ, ARHGEF37, BTG2, C14orf180, CDCA7, CIB2, CMBL, CX3CR1, FEZ2, FHL2, FLRT3, GLDC, GPD2, GRIK2, HYCC1, IDI2, LEP, LRATD1, LRRC3B, METTL21C, MYH1, NME9, WNT4, XIRP1

Column: JCSM-16-e13697.nxml-TABLE_2-Unnamed_10
Genes (16): CIMAP1D, OSTN, P2RY1, PDE11A, PRKAG3, RBM43, RBP4, RGS10, SH2D1B, SLC16A9, SLC38A4, SLC43A2, SMTNL1, TSPAN8, UBTD1, XIRP1

Column: JCSM-16-e13697-s002.docx-0-GENE_SYMBOL
Genes (105): ABCG1, ABO, ADAMTS12, ADCYAP1R1, AIF1, ALPL, ANGPTL2, ANKRD1, ARHGAP4, ARMH4, ATOH8, C1orf105, C6orf141, CERKL, CHGB, CHST3, CLIC1, CMIP, CMTM7, COL25A1, COL3A1, CPNE8, CSRP3, DCLK1, DEPP1, DSC2, EEF1A1, ENPP2, EXOC3L1, F2R, FABP4, FADS3, FAM110D, FAM124B, FGFBP2, GGH, GIMAP5, GINS3, GIPC3, GMFG, GPR176, HIP1R, ID3, IER3, IRF7, ISLR2, JAML, KCP, KRT31, LAMA3, LCP1, LCP2, LILRB2, LTB4R, LXN, LYN, MYBPH, MYCL, MYL12A, MYO5B, MYOD1, MYOF, NNMT, NR5A2, NRP2, OLFML2B, ORAI2, PAG1, PHLDA3, PIM1, PKP1, PLPPR4, PLVAP, PNPLA3, POSTN, PPARG, PTPN6, PTPRN2, RASSF5, RASSF7, RBP1, RBP7, S100A8, SACK1G, SARDH, SCN3B, SH3TC1, SHD, SLC25A33, SNCAIP, SPMIP1, ST8SIA2, THBS4, TIMP1, TM4SF18, TNFRSF12A, TNFRSF4, TRPV3, TSHZ2, TUBA1A, TUSC3, VDR, VIPR1, ZNF329, ZNF750

Column: JCSM-16-e13697-s002.docx-1-GENE_SYMBOL
Genes (56): ACOT11, ADAMTSL3, BDH1, BGN, BTNL9, CDH11, CNKSR2, CNPY4, CNTNAP3B, COL14A1, CYS1, DKK3, EDNRB, EFNA1, EGFL7, EVA1B, FAP, FOXS1, GPR17, GPSM1, HERC5, HES4, HK2, ID2, IL16, KCNE4, LAMB1, MANSC1, MCF2L, MNMIP1, MROH7, NOVA2, OGN, PCDH12, PCDH17, PCGF2, PLP1, PNCK, PODNL1, PPP1R16B, PTPRE, RASSF2, RNF152, RNF207, SCRN1, SH3TC2, SNAI2, SPSB2, THSD7A, TIE1, TMEM74B, TNFRSF25, TP53I3, TRAF5, VASH1, ZNF385D

Column: JCSM-16-e13697-s002.docx-4-GENE_SYMBOL
Genes (39): ADIPOQ, ARHGEF37, BTG2, C14orf180, CDCA7, CIB2, CIMAP1D, CMBL, CX3CR1, FEZ2, FHL2, FLRT3, GLDC, GPD2, GRIK2, HYCC1, IDI2, LEP, LRATD1, LRRC3B, METTL21C, MYH1, NME9, OSTN, P2RY1, PDE11A, PRKAG3, RBM43, RBP4, RGS10, SH2D1B, SLC16A9, SLC38A4, SLC43A2, SMTNL1, TSPAN8, UBTD1, WNT4, XIRP1
